Gene lists read by software from the paper's tables and supplementary files (Rummagene). Names were converted to human gene symbols, whatever the organism studied; row order is not kept.

Genes (182): ABT1, ACHE, ACSS2, ACTN3, ACTR1A, ACTR1B, ADK, AHCY, AK5, ANKS1B, ARL3, ASB16, ATP2A2, ATP6V1G3, BAG5, BCL11B, BMAL1, BOLL, BORCS7, BTN3A3, C2orf69, CA10, CACNA1D, CACNA1I, CADM2, CADPS, CALCB, CCDC87, CCS, CD276, CD47, CHDH, CHTF8, CILP2, CNNM2, COQ10B, CSDE1, CSF3, CTSF, CYP17A1, CYP2R1, DDN, DHH, DNAH1, DOC2A, DYNLRB1, EDEM2, EEF1A2, ETS2, FAF1, FAM216A, FKBP2, FTCDNL1, GATAD2A, GCKR, GGT7, GIPC2, GLT8D1, GNL3, GPN3, GSDMA, GSS, H1-5, H2AC16, H2BC15, H2BC5, HAPLN4, HAS3, HDAC5, HROB, HSPD1, IFT57, IFT81, IGLON5, INO80E, INSYN1, ITCH, ITIH1, ITIH3, ITIH4, KCNN3, KCTD13, KDM3B, KLC1, KMT2D, LINGO1, LMBR1L, LRRC3C, MAP1LC3A, MARS2, MAU2, MCTP1, MED24, MSRA, MTSS2, MYH7B, NCAN, NCOA6, NEK4, NRAS, NRXN1, NSUN3, NT5C2, NT5DC2, OLFM1, PACS1, PBRM1, PBX4, PBXIP1, PDE3B, PGBD1, PHF7, PIGU, PLCL1, PMFBP1, PMVK, POM121L2, PPM1M, PPP1CC, PPP1R13B, PPTC7, PRMT7, PSMD14, PSMD3, RBM4B, RFT1, RFTN2, RHEBL1, RND1, RPA1, RTN4RL1, SEMA3G, SF3B1, SF3B2, SFMBT1, SHANK2, SIGLECL1, SIKE1, SLC10A7, SLC12A9, SLC4A1, SLC68A1, SNX19, SP4, SPATA31H1, SPATS2L, SPCS1, SPTBN2, SRRT, SSBP2, STAB1, STIMATE, STIMATE-MUSTN1, SUFU, SUGP1, SYCP1, TAOK2, TENM4, TM6SF2, TMEM131, TMEM219, TMUB2, TRIM8, TRPC4AP, TSNARE1, TSSK6, UBTF, UQCC5, UTP4, VAC14, VPS29, WBP1L, WDR82, XRCC3, YJEFN3, ZFYVE21, ZKSCAN8, ZNF184, ZNF512, ZSCAN31, ZSCAN9, ZZZ3
Column: 41398_2021_1527_MOESM1_ESM.xlsx-Table_S26-Unnamed_12
Caption: At condFDR<0.0**1**  Supplementary tables 1-62

Genes (121): ACHE, ACTR1A, ADCY2, ADK, AK5, ANK3, ARL3, BAG4, BMAL1, BORCS7, BRMS1, C1orf167, C2orf69, CACNA1C, CACNA1D, CADM2, CALCB, CD276, CHDH, CLCN6, COX8A, CRY2, CYP17A1, CYP2R1, DDHD2, DIP2A, DNAH1, DNM2, DRG1, FGFR1, FOXO6, FTCDNL1, GCKR, GIPC2, GLT8D1, GLYCTK, GNL3, GOPC, GSDME, GSE1, H2AC11, H2BC11, HBEGF, HIF3A, HLF, ILF3, INSYN1, ITIH1, ITIH3, ITIH4, LETM2, LIMK2, LSM1, LYSMD4, MACROD1, MAD1L1, MARK2, MEF2A, MIGA1, MRPL33, MSI1, MSRA, MTHFR, MTSS2, NAA40, NEK4, NHSL1, NPPA, NSD3, NT5DC2, OSBPL3, OTUB1, PATZ1, PBRM1, PDE3B, PDE4D, PHF7, PIK3IP1, PLA2G1B, POM121L2, PPM1M, PRKCA, PRSS16, PSMD14, QTRT1, RCOR2, RNF185, RORB, SFI1, SFXN2, SIRT4, SLC12A9, SLC26A7, SLC29A2, SLC35C1, SLC44A2, SLC4A1AP, SNX16, SNX17, SPATA31H1, SPATS2L, SPCS1, SPINDOC, SRRT, STAB1, SUFU, SYNE1, TBR1, TFAP2B, TFAP2D, TNKS, TRANK1, TRIM8, TRIP6, UQCC5, USP33, WBP1L, WDR82, ZCCHC2, ZNF512, ZZZ3
Column: 41398_2021_1527_MOESM1_ESM.xlsx-Table_S27-Unnamed_12
Caption: At condFDR<0.0**1**  Supplementary tables 1-62

Genes (161): AAGAB, ACHE, ACTR1A, ACTR1B, ADAMTSL3, ADD3, AK5, ALPK3, ANAPC7, ANK3, ANKRD23, ARL3, ARPC3, ASB16, ATP2A2, ATXN7L3, BAG4, BAG5, BCL11B, BMAL1, BORCS7, C1orf167, CACNA1C, CALCB, CD47, CDKN2C, CHTF8, CLCN6, CNNM4, COG8, COX8A, CUL4A, CYP17A1, CYP2R1, DAND5, DDHD2, DIP2A, DMRTA2, DRG1, EPM2AIP1, FADS2, FAF1, FAM178B, FAM216A, FANCA, FER1L5, FGFR1, FOXO6, GCKR, GIPC2, GOLGA4, GOLGA6L4, GOPC, GPN3, GPX6, GSDME, GSE1, H1-5, H2AC14, H2AC15, H2AC16, H2BC11, H2BC13, H2BC14, H2BC15, H4C11, H4C12, H4C13, HAS3, HDAC5, HIF3A, HROB, HVCN1, IFT57, IFT81, IQCH, KLC1, KMT2E, LETM2, LIMK2, LMAN2L, LRRFIP2, LSM1, MAD1L1, MEF2A, MIGA1, MLH1, MTHFR, NFIX, NHSL1, NIP7, NMB, NPPA, NSD3, OR2B2, OR2B8, PATZ1, PAX5, PCID2, PDE3B, PGBD1, PIK3IP1, POM121L2, PPP1CC, PPP1R13B, PPTC7, PROZ, PSMD14, RCOR2, RNF185, SEC11A, SFI1, SFXN2, SLC12A9, SLC28A1, SLC4A1AP, SMAD3, SNTB2, SNX16, SPATA31H1, SPATS2L, SPIRE2, SRRT, SUFU, SYNE1, TBR1, TERF2, TFAP2B, TFAP2D, THSD7A, TMED6, TMEM131, TMEM258, TMUB2, TNKS, TRANK1, TRIM8, TRIP6, UBTF, USP33, UTP4, VIPR1, VPS29, VPS9D1, WDR73, XRCC3, ZFYVE21, ZKSCAN3, ZKSCAN8, ZNF184, ZNF276, ZNF391, ZNF512, ZNF592, ZNF804A, ZSCAN12, ZSCAN2, ZSCAN23, ZSCAN31, ZSCAN9, ZZZ3
Column: 41398_2021_1527_MOESM1_ESM.xlsx-Table_S28-Unnamed_12
Caption: At condFDR<0.0**1**  Supplementary tables 1-62

Genes (45): APOB, APOH, BORCS7, CYP17A1, DNAH1, FADS2, GCKR, GLT8D1, GNL3, GRB7, GSDMA, GSDMB, GSDME, IKZF3, ILF3, ITIH1, ITIH3, LRRC3C, MED24, MRPL33, MYRF, NEK4, NT5DC1, NT5DC2, ORMDL3, OSBPL3, PARP10, PBRM1, PHF7, PLEC, PMFBP1, PPM1M, QTRT1, SLC44A2, SLC4A1AP, SP4, SPATA31H1, SPCS1, STAB1, SUPT7L, TMEM258, UQCC5, WDR82, ZNF512, ZPBP2
Column: 41398_2021_1527_MOESM1_ESM.xlsx-Table_S29-Unnamed_12
Caption: At condFDR<0.0**1**  Supplementary tables 1-62

Genes (31): APOB, APOH, DNAH1, FADS2, GCKR, GLT8D1, GNL3, GSDME, ILF3, ITIH1, ITIH3, MED24, MYRF, NEK4, NFIX, NT5DC2, PARP10, PBRM1, PHF7, PLEC, PMFBP1, PPM1M, QTRT1, SFMBT1, SLC44A2, SP4, SPCS1, STAB1, TDRD15, TMEM258, UQCC5
Column: 41398_2021_1527_MOESM1_ESM.xlsx-Table_S30-Unnamed_12
Caption: At condFDR<0.0**1**  Supplementary tables 1-62

Genes (27): ATP6V1G3, BICRA, BMAL1, CALCB, CSF3, CYP2R1, FADS2, GGT7, GRB7, GSDMA, GSDMB, GSS, H2BC15, IKZF3, LRRC3C, MED24, NCOA6, NT5DC2, ORMDL3, PDE3B, PGBD1, PRKCA, PSMD3, STAB1, TMEM258, ZKSCAN8, ZPBP2
Column: 41398_2021_1527_MOESM1_ESM.xlsx-Table_S31-Unnamed_12
Caption: At condFDR<0.0**1**  Supplementary tables 1-62

Genes (27): ACSS2, ACTR1A, ARL3, BMAL1, BORCS7, CDKN2C, CYP17A1, DNM2, FADS2, FAF1, GGT7, GSS, ILF3, ITIH4, NCOA6, NT5C2, QTRT1, RFT1, SFMBT1, SFXN2, SLC44A2, SUFU, TDRD15, TMEM258, TRIM8, WBP1L, ZNF804A
Column: 41398_2021_1527_MOESM1_ESM.xlsx-TableS3-Unnamed_12
Caption: At condFDR<0.0**1**  Supplementary tables 1-62

Genes (319): ABHD14A, ACHE, ACSS2, ACTR1A, ACTR1B, ACTR8, ADK, AK5, ALAS1, ANKRD44, ANKS1B, ARF3, ARL3, AS3MT, ASB16, ASPHD1, ATP2A2, ATP6V1G3, ATXN7L3, BAG5, BAP1, BCL11B, BMAL1, BOLL, BORCS7, BTN2A2, BTN3A2, BTN3A3, C2orf69, C4A, CA10, CACNA1D, CACNA1I, CACNB3, CADM2, CADPS, CALCB, CATSPERZ, CBX6, CCDC121, CCDC87, CCS, CD276, CHDH, CHTF8, CILP2, CNNM2, COA8, COG8, COQ10B, CSDE1, CSF3, CTSF, CYP17A1, CYP2R1, DCP1A, DCST1, DCST2, DDN, DDX23, DHH, DHX38, DIDO1, DNAH1, DNAH11, DNAJB4, DNAJC4, DOC2A, DOCK2, DRC2, DUS2, DUSP7, DYNLRB1, EDEM2, EEF1A2, ELOVL3, ETS2, FAF1, FAM167A, FAM216A, FKBP11, FKBP2, FTCDNL1, FUBP1, GAL3ST3, GARIN6, GATAD2A, GCKR, GDPD3, GGT7, GIPC2, GIT2, GLT8D1, GLYCTK, GNL3, GPN1, GPN3, GPR62, GPR85, GSDMA, GSS, GTF3C2, H1-3, H1-5, H2AC11, H2AC12, H2AC13, H2AC14, H2AC15, H2AC16, H2AC8, H2BC1, H2BC11, H2BC12, H2BC13, H2BC14, H2BC15, H2BC5, H3C10, H3C11, H3C6, H4C13, H4C5, H4C8, H4C9, HAPLN4, HAS3, HDAC5, HIRIP3, HLA-C, HMGN4, HPR, HROB, HSPD1, HSPE1, HSPE1-MOB4, HVCN1, IFT172, IFT57, IFT81, IL17RB, IL34, INA, INO80E, INSYN1, INSYN2B, ITCH, ITIH1, ITIH3, ITIH4, KCNN3, KCTD13, KDM3B, KLC1, KMT2D, LINGO1, LMBR1L, LRRC3C, MAP1LC3A, MAPK3, MARS2, MAU2, MCTP1, MED24, MIGA1, MPP3, MSRA, MTSS2, MUSTN1, MYH7B, NCAN, NCOA6, NDUFA13, NEK4, NEXN, NFATC3, NISCH, NMUR2, NPAS4, NRAS, NRBP1, NRXN1, NT5C2, NT5DC2, OLFM1, ORMDL3, PACS1, PBRM1, PBX4, PBXIP1, PC, PDE3B, PDF, PEAK1, PGBD1, PHF7, PIGU, PLCB3, PLCL1, PMVK, POC1A, POM121L2, PPM1G, PPM1M, PPP1CC, PPP1R13B, PPP1R14B, PPP4C, PPTC7, PRDX5, PRKAG1, PRMT7, PROCR, PRSS16, PRSS55, PSMA1, PSMD14, PSMD3, RAD9B, RAPGEFL1, RBM14, RBM14-RBM4, RBM4, RBM4B, REEP2, RFT1, RFTN2, RHEBL1, RIN1, RND1, SEMA3G, SF3B1, SF3B2, SFMBT1, SFXN2, SHANK2, SIGLECL1, SIKE1, SLC10A7, SLC12A9, SLC4A1, SLC4A1AP, SLC68A1, SLF1, SMPD3, SNX17, SNX19, SP4, SPATA31H1, SPATS2L, SPCS1, SPN, SPTBN2, SRRT, SSBP2, STAB1, STIMATE, STIMATE-MUSTN1, SUFU, SUGP1, SYCP1, SYVN1, TAOK2, TBR1, TCTN1, TDRD9, TENM4, TERF2, TLR9, TM6SF2, TMEM131, TMEM219, TMUB2, TNKS, TP53INP2, TRIM8, TRIP6, TRPC4AP, TSNARE1, TSPAN2, TSSK6, TTC39A, TUBA1A, TUBA1C, TWF2, TYW5, UBTF, UFSP1, UQCC5, UTP4, VAC14, VARS2, VCL, VEGFB, VPS29, VPS4A, WBP1L, WDR82, WNT10B, XKR6, XRCC3, YJEFN3, YPEL3, ZDHHC24, ZFYVE21, ZKSCAN4, ZKSCAN8, ZNF101, ZNF14, ZNF165, ZNF184, ZNF391, ZNF512, ZSCAN12, ZSCAN16, ZSCAN23, ZSCAN31, ZSCAN9, ZZZ3
Column: 41398_2021_1527_MOESM1_ESM.xlsx-Table_S34-Unnamed_1
Caption: At condFDR<0.0**1**  Supplementary tables 1-62

Genes (320): ABHD14A, ACHE, ACSS2, ACTR1A, ACTR1B, ACTR8, ADK, AK5, ALAS1, ANKRD44, ANKS1B, ARF3, ARL3, AS3MT, ASB16, ASPHD1, ATP2A2, ATP6V1G3, ATXN7L3, BAG5, BAP1, BCL11B, BMAL1, BOLL, BORCS7, BTN2A2, BTN3A2, BTN3A3, C2orf69, C4A, CA10, CACNA1D, CACNA1I, CACNB3, CADM2, CADPS, CALCB, CATSPERZ, CBX6, CCDC121, CCDC87, CCS, CD276, CHDH, CHTF8, CILP2, CNNM2, COA8, COG8, COQ10B, CSDE1, CSF3, CTSF, CYP17A1, CYP2R1, DCP1A, DCST1, DCST2, DDN, DDX23, DHH, DHX38, DIDO1, DNAH1, DNAH11, DNAJB4, DNAJC4, DOC2A, DOCK2, DRC2, DUS2, DUSP7, DYNLRB1, EDEM2, EEF1A2, ELOVL3, ETS2, FAF1, FAM167A, FAM216A, FKBP11, FKBP2, FNDC3A, FTCDNL1, FUBP1, GAL3ST3, GARIN6, GATAD2A, GCKR, GDPD3, GGT7, GIPC2, GIT2, GLT8D1, GLYCTK, GNL3, GPN1, GPN3, GPR62, GPR85, GSDMA, GSS, GTF3C2, H1-3, H1-5, H2AC11, H2AC12, H2AC13, H2AC14, H2AC15, H2AC16, H2AC8, H2BC1, H2BC11, H2BC12, H2BC13, H2BC14, H2BC15, H2BC5, H3C10, H3C11, H3C6, H4C13, H4C5, H4C8, H4C9, HAPLN4, HAS3, HDAC5, HIRIP3, HLA-C, HMGN4, HPR, HROB, HSPD1, HSPE1, HSPE1-MOB4, HVCN1, IFT172, IFT57, IFT81, IL17RB, IL34, INA, INO80E, INSYN1, INSYN2B, ITCH, ITIH1, ITIH3, ITIH4, KCNN3, KCTD13, KDM3B, KLC1, KMT2D, LINGO1, LMBR1L, LRRC3C, MAP1LC3A, MAPK3, MARS2, MAU2, MCTP1, MED24, MIGA1, MPP3, MSRA, MTSS2, MUSTN1, MYH7B, NCAN, NCOA6, NDUFA13, NEK4, NEXN, NFATC3, NISCH, NMUR2, NPAS4, NRAS, NRBP1, NRXN1, NT5C2, NT5DC2, OLFM1, ORMDL3, PACS1, PBRM1, PBX4, PBXIP1, PC, PDE3B, PDF, PEAK1, PGBD1, PHF7, PIGU, PLCB3, PLCL1, PMVK, POC1A, POM121L2, PPM1G, PPM1M, PPP1CC, PPP1R13B, PPP1R14B, PPP4C, PPTC7, PRDX5, PRKAG1, PRMT7, PROCR, PRSS16, PRSS55, PSMA1, PSMD14, PSMD3, RAD9B, RAPGEFL1, RBM14, RBM14-RBM4, RBM4, RBM4B, REEP2, RFT1, RFTN2, RHEBL1, RIN1, RND1, SEMA3G, SF3B1, SF3B2, SFMBT1, SFXN2, SHANK2, SIGLECL1, SIKE1, SLC10A7, SLC12A9, SLC4A1, SLC4A1AP, SLC68A1, SLF1, SMPD3, SNX17, SNX19, SP4, SPATA31H1, SPATS2L, SPCS1, SPN, SPTBN2, SRRT, SSBP2, STAB1, STIMATE, STIMATE-MUSTN1, SUFU, SUGP1, SYCP1, SYVN1, TAOK2, TBR1, TCTN1, TDRD9, TENM4, TERF2, TLR9, TM6SF2, TMEM131, TMEM219, TMUB2, TNKS, TP53INP2, TRIM8, TRIP6, TRPC4AP, TSNARE1, TSPAN2, TSSK6, TTC39A, TUBA1A, TUBA1C, TWF2, TYW5, UBTF, UFSP1, UQCC5, UTP4, VAC14, VARS2, VCL, VEGFB, VPS29, VPS4A, WBP1L, WDR82, WNT10B, XKR6, XRCC3, YJEFN3, YPEL3, ZDHHC24, ZFYVE21, ZKSCAN4, ZKSCAN8, ZNF101, ZNF14, ZNF165, ZNF184, ZNF391, ZNF512, ZSCAN12, ZSCAN16, ZSCAN23, ZSCAN31, ZSCAN9, ZZZ3
Column: 41398_2021_1527_MOESM1_ESM.xlsx-Table_S34-Unnamed_7
Caption: At condFDR<0.0**1**  Supplementary tables 1-62

Genes (217): ABHD14A, ACHE, ACTR1A, ACTR8, ADCY2, ADK, AIF1, AK5, ALAS1, ANK3, ANKHD1, ANKHD1-EIF4EBP3, ARL3, AS3MT, ATG4D, BABAM2, BAG4, BAG6, BAP1, BMAL1, BORCS7, BRMS1, BTN3A2, BTN3A3, C1orf167, C2orf69, CACNA1C, CACNA1D, CADM2, CALCB, CARM1, CCDC121, CCDC63, CD14, CD276, CDH13, CHDH, CLCN6, CNNM2, COX8A, CRY2, CYP17A1, CYP2R1, DCBLD1, DCLK3, DDHD2, DIP2A, DNAH1, DNAJB4, DNM2, DRG1, DUSP7, ECSIT, EIF2B4, EIF4ENIF1, ELAVL3, ELOVL3, ERLIN2, EXOSC6, FDX2, FERMT3, FGFR1, FOXO6, FTCD, FTCDNL1, FUBP1, GCKR, GIPC2, GLT8D1, GLYCTK, GNL3, GOPC, GPN1, GSDME, GTF3C2, H2AC11, H2BC11, H2BC12, H4C9, HBEGF, HIF3A, HLF, IFT172, IL17RB, IL34, ILF3, INSYN1, ITIH1, ITIH3, ITIH4, KEAP1, KRTCAP3, LETM2, LIMK2, LRRFIP2, LSM1, LSS, LYSMD4, MACROD1, MAD1L1, MAPK8IP1, MARK2, MEF2A, MIGA1, MLH1, MRM2, MRPL33, MSI1, MSRA, MTHFR, MTSS2, NAA40, NEK4, NEXN, NHSL1, NISCH, NPPA, NPPB, NRBP1, NSD3, NT5C2, NT5DC2, OSBPL3, OTUB1, PATZ1, PBRM1, PCDHA13, PCDHA7, PCDHA8, PDE3B, PDE4A, PDE4D, PERP, PFDN1, PHF7, PIK3IP1, PIN1, PISD, PLA2G1B, PLPBP, PLPP5, PNMA8A, PNMA8B, POC1A, POM121L2, PPM1G, PPM1M, PRKCA, PRSS16, PRSS55, PSMA1, PSMD14, QTRT1, RBKS, RBM4B, RCOR2, RIN1, RNF185, RORB, ROS1, RWDD1, S1PR5, SEMA3G, SFI1, SFMBT1, SFXN2, SIRT4, SLC12A9, SLC26A7, SLC29A2, SLC35C1, SLC44A2, SLC4A10, SLC4A1AP, SLC68A1, SMARCA4, SNX16, SNX17, SPATA31H1, SPATC1L, SPATS2L, SPCS1, SPINDOC, SRRT, SSH3, STAB1, STAR, STIMATE, SUFU, SYNE1, TBR1, TFAP2B, TLR9, TMCO6, TRANK1, TRIM8, TRIP6, TWF2, TYW5, UFSP1, UQCC5, USP33, VAC14, VCL, WBP1L, WDR55, WDR82, YBEY, YIPF2, ZCCHC2, ZGLP1, ZKSCAN4, ZKSCAN8, ZMAT2, ZNF512, ZNF513, ZZZ3
Column: 41398_2021_1527_MOESM1_ESM.xlsx-Table_S35-Unnamed_1
Caption: At condFDR<0.0**1**  Supplementary tables 1-62

Genes (220): ABHD14A, ACHE, ACTR1A, ACTR8, ADCY2, ADK, AIF1, AK5, ALAS1, ANK3, ANKHD1, ANKHD1-EIF4EBP3, ARL3, AS3MT, ATG4D, B4GAT1, BABAM2, BAG4, BAG6, BAP1, BMAL1, BORCS7, BRMS1, BTN3A2, BTN3A3, C1orf167, C2orf69, CACNA1C, CACNA1D, CADM2, CALCB, CARM1, CCDC121, CCDC63, CD14, CD276, CDH13, CHDH, CLCN6, CNNM2, COX8A, CRY2, CYP17A1, CYP2R1, DCBLD1, DCLK3, DDHD2, DIP2A, DNAH1, DNAJB4, DNM2, DRG1, DUSP7, ECSIT, EIF2B4, EIF4ENIF1, ELAVL3, ELOVL3, ERLIN2, EXOSC6, FDX2, FERMT3, FGFR1, FNDC3A, FOXO6, FTCD, FTCDNL1, FUBP1, GCKR, GIPC2, GLT8D1, GLYCTK, GNL3, GOPC, GPN1, GSDME, GTF3C2, H2AC11, H2BC11, H2BC12, H4C9, HBEGF, HIF3A, HLF, IFT172, IL17RB, IL34, ILF3, INSYN1, ITIH1, ITIH3, ITIH4, KEAP1, KRTCAP3, LETM2, LIMK2, LRRFIP2, LSM1, LSS, LYSMD4, MACROD1, MAD1L1, MAPK8IP1, MARK2, MEF2A, MIGA1, MLH1, MRM2, MRPL33, MSI1, MSRA, MTHFR, MTSS2, NAA40, NEK4, NEXN, NHSL1, NISCH, NPPA, NPPB, NRBP1, NSD3, NT5C2, NT5DC2, OSBPL3, OTUB1, PATZ1, PBRM1, PCDHA13, PCDHA7, PCDHA8, PDE3B, PDE4A, PDE4D, PERP, PFDN1, PHF7, PIK3IP1, PIN1, PISD, PLA2G1B, PLPBP, PLPP5, PLPPR2, PNMA8A, PNMA8B, POC1A, POM121L2, PPM1G, PPM1M, PRKCA, PRSS16, PRSS55, PSMA1, PSMD14, QTRT1, RBKS, RBM4B, RCOR2, RIN1, RNF185, RORB, ROS1, RWDD1, S1PR5, SEMA3G, SFI1, SFMBT1, SFXN2, SIRT4, SLC12A9, SLC26A7, SLC29A2, SLC35C1, SLC44A2, SLC4A10, SLC4A1AP, SLC68A1, SMARCA4, SNX16, SNX17, SPATA31H1, SPATC1L, SPATS2L, SPCS1, SPINDOC, SRRT, SSH3, STAB1, STAR, STIMATE, SUFU, SYNE1, TBR1, TFAP2B, TLR9, TMCO6, TRANK1, TRIM8, TRIP6, TWF2, TYW5, UFSP1, UQCC5, USP33, VAC14, VCL, WBP1L, WDR55, WDR82, YBEY, YIPF2, ZCCHC2, ZGLP1, ZKSCAN4, ZKSCAN8, ZMAT2, ZNF512, ZNF513, ZZZ3
Column: 41398_2021_1527_MOESM1_ESM.xlsx-Table_S35-Unnamed_7
Caption: At condFDR<0.0**1**  Supplementary tables 1-62

Genes (270): AAGAB, ACHE, ACTR1A, ACTR1B, ADAMTSL3, ADD3, AIF1, AK5, ALPK3, ANAPC7, ANK3, ANKHD1, ANKHD1-EIF4EBP3, ANKRD23, ANKRD39, ARL3, ARPC3, AS3MT, ASB16, ATP2A2, ATXN7L3, BAG4, BAG5, BAG6, BCL11B, BMAL1, BORCS7, BTN2A2, BTN3A2, BTN3A3, C1orf167, C4A, CACNA1C, CALCB, CCDC121, CCDC63, CD14, CD47, CDH1, CDK10, CDKN2C, CHTF8, CLCN6, CNNM2, CNNM3, CNNM4, COA8, COG8, COX8A, CPNE7, CUL4A, CYP17A1, CYP2R1, DAND5, DCBLD1, DDHD2, DIP2A, DMRTA2, DNAJB4, DRC4, DRG1, EIF4ENIF1, ELOVL3, EPM2AIP1, ERLIN2, FADS1, FADS2, FADS3, FAF1, FAHD2B, FAM178B, FAM216A, FANCA, FEN1, FGFR1, FOXO6, FTCD, FTCDNL1, FUBP1, GCKR, GIPC2, GIT2, GOLGA4, GOLGA6L4, GOPC, GPN1, GPN3, GSDME, GTF3C2, H1-3, H1-5, H2AC11, H2AC12, H2AC13, H2AC14, H2AC15, H2AC16, H2AC17, H2AC8, H2BC11, H2BC12, H2BC13, H2BC14, H2BC15, H2BC17, H3C10, H3C11, H3C12, H3C6, H4C11, H4C12, H4C13, H4C5, H4C8, H4C9, HAS3, HDAC5, HIF3A, HLA-C, HROB, HVCN1, IFT172, IFT57, IFT81, IQCH, ITGA9, KLC1, KMT2E, KRTCAP3, KTI12, LAMP1, LETM2, LIMK2, LMAN2L, LRRFIP2, LSM1, LSS, LYSMD4, LYZL4, MAD1L1, MARK2, MC1R, MCM3AP, MEF2A, MIGA1, MLH1, MPP3, MRM2, MTHFR, MXI1, MYRF, NEXN, NFIX, NHSL1, NIP7, NKAPL, NMB, NOB1, NPPA, NPPB, NQO1, NSD3, NT5C2, OR2B2, OR2B6, OTUB1, PABPN1L, PATZ1, PAX5, PCDHA13, PCDHA7, PCDHA8, PCID2, PCNT, PDE3B, PDF, PERP, PFDN1, PGBD1, PIK3IP1, PISD, PLPBP, PLPP5, PNMA8B, POM121L2, PPM1G, PPP1CC, PPP1R13B, PPTC7, PRMT2, PROZ, PRSS16, PSMA1, PSMD14, RAD9B, RCOR2, RNF185, ROS1, RWDD1, SEC11A, SFI1, SFXN2, SLC12A9, SLC28A1, SLC4A10, SLC4A1AP, SMAD3, SNTB2, SNX16, SNX17, SPATA31H1, SPATA33, SPATS2L, SPIRE2, SRRT, STAR, SUFU, SYNE1, TBR1, TCTN1, TDRD9, TERF2, TFAP2B, THSD7A, TMCO6, TMED6, TMEM131, TMEM258, TMUB2, TRANK1, TRIM8, TRIP6, TTC39A, TXNDC12, TYW5, UBTF, UFSP1, USP33, UTP4, VARS2, VIPR1, VPS29, VPS4A, VPS9D1, WBP1L, WDR55, WDR73, WWP2, XRCC3, YBEY, ZAP70, ZFYVE21, ZKSCAN3, ZKSCAN4, ZKSCAN8, ZMAT2, ZNF165, ZNF184, ZNF276, ZNF391, ZNF512, ZNF592, ZNF804A, ZSCAN12, ZSCAN16, ZSCAN2, ZSCAN23, ZSCAN31, ZSCAN9, ZZZ3
Column: 41398_2021_1527_MOESM1_ESM.xlsx-TableS36-Unnamed_1
Caption: At condFDR<0.0**1**  Supplementary tables 1-62

Genes (271): AAGAB, ACHE, ACTR1A, ACTR1B, ADAMTSL3, ADD3, AIF1, AK5, ALPK3, ANAPC7, ANK3, ANKHD1, ANKHD1-EIF4EBP3, ANKRD23, ANKRD39, ARL3, ARPC3, AS3MT, ASB16, ATP2A2, ATXN7L3, BAG4, BAG5, BAG6, BCL11B, BMAL1, BORCS7, BTN2A2, BTN3A2, BTN3A3, C1orf167, C4A, CACNA1C, CALCB, CCDC121, CCDC63, CD14, CD47, CDH1, CDK10, CDKN2C, CHTF8, CLCN6, CNNM2, CNNM3, CNNM4, COA8, COG8, COX8A, CPNE7, CUL4A, CYP17A1, CYP2R1, DAND5, DCBLD1, DDHD2, DIP2A, DMRTA2, DNAJB4, DRC4, DRG1, EIF4ENIF1, ELOVL3, EPM2AIP1, ERLIN2, FADS1, FADS2, FADS3, FAF1, FAHD2B, FAM178B, FAM216A, FANCA, FEN1, FGFR1, FNDC3A, FOXO6, FTCD, FTCDNL1, FUBP1, GCKR, GIPC2, GIT2, GOLGA4, GOLGA6L4, GOPC, GPN1, GPN3, GSDME, GTF3C2, H1-3, H1-5, H2AC11, H2AC12, H2AC13, H2AC14, H2AC15, H2AC16, H2AC17, H2AC8, H2BC11, H2BC12, H2BC13, H2BC14, H2BC15, H2BC17, H3C10, H3C11, H3C12, H3C6, H4C11, H4C12, H4C13, H4C5, H4C8, H4C9, HAS3, HDAC5, HIF3A, HLA-C, HROB, HVCN1, IFT172, IFT57, IFT81, IQCH, ITGA9, KLC1, KMT2E, KRTCAP3, KTI12, LAMP1, LETM2, LIMK2, LMAN2L, LRRFIP2, LSM1, LSS, LYSMD4, LYZL4, MAD1L1, MARK2, MC1R, MCM3AP, MEF2A, MIGA1, MLH1, MPP3, MRM2, MTHFR, MXI1, MYRF, NEXN, NFIX, NHSL1, NIP7, NKAPL, NMB, NOB1, NPPA, NPPB, NQO1, NSD3, NT5C2, OR2B2, OR2B6, OTUB1, PABPN1L, PATZ1, PAX5, PCDHA13, PCDHA7, PCDHA8, PCID2, PCNT, PDE3B, PDF, PERP, PFDN1, PGBD1, PIK3IP1, PISD, PLPBP, PLPP5, PNMA8B, POM121L2, PPM1G, PPP1CC, PPP1R13B, PPTC7, PRMT2, PROZ, PRSS16, PSMA1, PSMD14, RAD9B, RCOR2, RNF185, ROS1, RWDD1, SEC11A, SFI1, SFXN2, SLC12A9, SLC28A1, SLC4A10, SLC4A1AP, SMAD3, SNTB2, SNX16, SNX17, SPATA31H1, SPATA33, SPATS2L, SPIRE2, SRRT, STAR, SUFU, SYNE1, TBR1, TCTN1, TDRD9, TERF2, TFAP2B, THSD7A, TMCO6, TMED6, TMEM131, TMEM258, TMUB2, TRANK1, TRIM8, TRIP6, TTC39A, TXNDC12, TYW5, UBTF, UFSP1, USP33, UTP4, VARS2, VIPR1, VPS29, VPS4A, VPS9D1, WBP1L, WDR55, WDR73, WWP2, XRCC3, YBEY, ZAP70, ZFYVE21, ZKSCAN3, ZKSCAN4, ZKSCAN8, ZMAT2, ZNF165, ZNF184, ZNF276, ZNF391, ZNF512, ZNF592, ZNF804A, ZSCAN12, ZSCAN16, ZSCAN2, ZSCAN23, ZSCAN31, ZSCAN9, ZZZ3
Column: 41398_2021_1527_MOESM1_ESM.xlsx-TableS36-Unnamed_7
Caption: At condFDR<0.0**1**  Supplementary tables 1-62

Genes (103): APOB, APOH, ARL3, AS3MT, ATG4D, BABAM2, BAP1, BORCS7, BTN3A2, CARM1, CCDC121, CNNM2, COL10A1, CPSF1, CSF3, CSKMT, CYP17A1, DAGLA, DHX38, DNAH1, DNAH11, DSE, DUSP7, ECSIT, ELAVL3, FADS1, FADS2, FADS3, FBXO47, FEN1, GCKR, GLT8D1, GLYCTK, GNL3, GPAA1, GPN1, GRB7, GRINA, GSDMA, GSDMB, GSDME, GTF3C2, H3C6, H3C8, H4C3, H4C6, H4C8, HPR, IFT172, IKZF3, ILF3, ITIH1, ITIH3, ITIH4, KEAP1, LRRC3C, MED24, MROH1, MRPL33, MYRF, NEK4, NISCH, NRBP1, NT5DC1, NT5DC2, ORMDL3, OSBPL3, PARP10, PBRM1, PHF7, PIN1, PLEC, POC1A, PPM1G, PPM1M, PPP1R16A, QTRT1, RAPGEFL1, RBKS, S1PR5, SEMA3G, SFMBT1, SLC44A2, SLC4A1AP, SLC68A1, SMARCA4, SNX17, SP4, SPATA31H1, SPATC1, SPCS1, STAB1, SUPT7L, TLR9, TMEM258, TWF2, UQCC5, WBP1L, WDR82, YIPF2, ZNF512, ZNF623, ZPBP2
Column: 41398_2021_1527_MOESM1_ESM.xlsx-TableS37-Unnamed_1
Caption: At condFDR<0.0**1**  Supplementary tables 1-62

Genes (105): APOB, APOH, ARL3, AS3MT, ATG4D, BABAM2, BAP1, BORCS7, BTN3A2, CARM1, CCDC121, CNNM2, COL10A1, CPSF1, CSF3, CSKMT, CYP17A1, DAGLA, DHX38, DNAH1, DNAH11, DSE, DUSP7, ECSIT, ELAVL3, FADS1, FADS2, FADS3, FBXO47, FEN1, FNDC3A, GCKR, GLT8D1, GLYCTK, GNL3, GPAA1, GPN1, GRB7, GRINA, GSDMA, GSDMB, GSDME, GTF3C2, H3C6, H3C8, H4C3, H4C6, H4C8, HPR, IFT172, IKZF3, ILF3, ITIH1, ITIH3, ITIH4, KEAP1, LRRC3C, MED24, MROH1, MRPL33, MYRF, NEK4, NISCH, NRBP1, NT5DC1, NT5DC2, ORMDL3, OSBPL3, PARP10, PBRM1, PHF7, PIN1, PLEC, PLPPR2, POC1A, PPM1G, PPM1M, PPP1R16A, QTRT1, RAPGEFL1, RBKS, S1PR5, SEMA3G, SFMBT1, SLC44A2, SLC4A1AP, SLC68A1, SMARCA4, SNX17, SP4, SPATA31H1, SPATC1, SPCS1, STAB1, SUPT7L, TLR9, TMEM258, TWF2, UQCC5, WBP1L, WDR82, YIPF2, ZNF512, ZNF623, ZPBP2
Column: 41398_2021_1527_MOESM1_ESM.xlsx-TableS37-Unnamed_7
Caption: At condFDR<0.0**1**  Supplementary tables 1-62

Genes (73): APOB, APOH, ATG4D, BAP1, CARM1, CPSF1, CSF3, CSKMT, DAGLA, DHX38, DNAH1, DNAH11, DUSP7, ECSIT, ELAVL3, FADS1, FADS2, FADS3, FEN1, GCKR, GLT8D1, GLYCTK, GNL3, GPAA1, GPR62, GRINA, GSDME, GTF3C2, HPR, IFT172, ILF3, ITIH1, ITIH3, ITIH4, KEAP1, MED24, MROH1, MYRF, NEK4, NFIX, NISCH, NRBP1, NT5DC2, PARP10, PBRM1, PHF7, PIN1, PLEC, POC1A, PPM1G, PPM1M, PPP1R16A, QTRT1, RFT1, S1PR5, SEMA3G, SFMBT1, SLC44A2, SLC4A1AP, SMARCA4, SNX17, SP4, SPATC1, SPCS1, STAB1, STIMATE, TLR9, TMEM258, TWF2, UQCC5, WDR82, YIPF2, ZNF623
Column: 41398_2021_1527_MOESM1_ESM.xlsx-TableS38-Unnamed_1
Caption: At condFDR<0.0**1**  Supplementary tables 1-62

Genes (75): APOB, APOH, ATG4D, BAP1, CARM1, CPSF1, CSF3, CSKMT, DAGLA, DHX38, DNAH1, DNAH11, DUSP7, ECSIT, ELAVL3, FADS1, FADS2, FADS3, FEN1, FNDC3A, GCKR, GLT8D1, GLYCTK, GNL3, GPAA1, GPR62, GRINA, GSDME, GTF3C2, HPR, IFT172, ILF3, ITIH1, ITIH3, ITIH4, KEAP1, MED24, MROH1, MYRF, NEK4, NFIX, NISCH, NRBP1, NT5DC2, PARP10, PBRM1, PHF7, PIN1, PLEC, PLPPR2, POC1A, PPM1G, PPM1M, PPP1R16A, QTRT1, RFT1, S1PR5, SEMA3G, SFMBT1, SLC44A2, SLC4A1AP, SMARCA4, SNX17, SP4, SPATC1, SPCS1, STAB1, STIMATE, TLR9, TMEM258, TWF2, UQCC5, WDR82, YIPF2, ZNF623
Column: 41398_2021_1527_MOESM1_ESM.xlsx-TableS38-Unnamed_7
Caption: At condFDR<0.0**1**  Supplementary tables 1-62

Genes (66): ABHD14A, ACSS2, ATP6V1G3, BICRA, BMAL1, BTN3A2, BTN3A3, C4A, CALCB, CASC3, CSF3, CSKMT, CYP2R1, EDEM2, FADS1, FADS2, FADS3, FBXO47, FEN1, GGT7, GLT8D1, GLYCTK, GNL3, GRB7, GSDMA, GSDMB, GSS, H1-3, H2AC15, H2AC8, H2BC15, H3C6, H4C5, HLA-C, IKZF3, LRRC3C, MAP1LC3A, MED24, MYH7B, MYRF, NCOA6, NEK4, NT5DC2, ORMDL3, PBRM1, PDE3B, PGBD1, PPM1M, PRKCA, PRSS16, PSMD3, RAPGEFL1, SFMBT1, SPCS1, STAB1, TMEM258, TP53INP2, UQCC5, ZKSCAN8, ZNF165, ZNF184, ZPBP2, ZSCAN12, ZSCAN23, ZSCAN31, ZSCAN9
Column: 41398_2021_1527_MOESM1_ESM.xlsx-TableS39-Unnamed_1
Caption: At condFDR<0.0**1**  Supplementary tables 1-62

Genes (67): ABHD14A, ACSS2, ATP6V1G3, BICRA, BMAL1, BTN3A2, BTN3A3, C4A, CALCB, CASC3, CSF3, CSKMT, CYP2R1, EDEM2, FADS1, FADS2, FADS3, FBXO47, FEN1, FNDC3A, GGT7, GLT8D1, GLYCTK, GNL3, GRB7, GSDMA, GSDMB, GSS, H1-3, H2AC15, H2AC8, H2BC15, H3C6, H4C5, HLA-C, IKZF3, LRRC3C, MAP1LC3A, MED24, MYH7B, MYRF, NCOA6, NEK4, NT5DC2, ORMDL3, PBRM1, PDE3B, PGBD1, PPM1M, PRKCA, PRSS16, PSMD3, RAPGEFL1, SFMBT1, SPCS1, STAB1, TMEM258, TP53INP2, UQCC5, ZKSCAN8, ZNF165, ZNF184, ZPBP2, ZSCAN12, ZSCAN23, ZSCAN31, ZSCAN9
Column: 41398_2021_1527_MOESM1_ESM.xlsx-TableS39-Unnamed_7
Caption: At condFDR<0.0**1**  Supplementary tables 1-62

Genes (22): ABHD14A, ALAS1, FADS1, FADS2, FADS3, FEN1, GLT8D1, GLYCTK, GNL3, ITIH4, LINGO1, MYRF, NEK4, PBRM1, PEAK1, PPM1M, SFMBT1, TLR9, TMEM258, TWF2, WDR82, ZMIZ1
Column: 41398_2021_1527_MOESM1_ESM.xlsx-TableS40-Unnamed_1
Caption: At condFDR<0.0**1**  Supplementary tables 1-62

Genes (23): ABHD14A, ALAS1, FADS1, FADS2, FADS3, FEN1, FNDC3A, GLT8D1, GLYCTK, GNL3, ITIH4, LINGO1, MYRF, NEK4, PBRM1, PEAK1, PPM1M, SFMBT1, TLR9, TMEM258, TWF2, WDR82, ZMIZ1
Column: 41398_2021_1527_MOESM1_ESM.xlsx-TableS40-Unnamed_7
Caption: At condFDR<0.0**1**  Supplementary tables 1-62

Genes (61): ACSS2, ACTR1A, ARL3, AS3MT, ATG4D, BMAL1, BORCS7, CARM1, CDKN2C, CNNM2, CYP17A1, DCP1A, DNM2, DOCK6, ECSIT, EDEM2, ELAVL3, ELOVL3, FADS1, FADS2, FADS3, FAF1, FDX2, FEN1, GGT7, GSS, ILF3, INA, ITIH4, KEAP1, KRI1, KTI12, MAP1LC3A, MUSTN1, MYH7B, MYRF, NCOA6, NEK4, NT5C2, PDE4A, PIN1, PUM2, QTRT1, RFT1, S1PR5, SFMBT1, SFXN2, SLC44A2, SLC68A1, SMARCA4, STIMATE, STIMATE-MUSTN1, SUFU, TMEM258, TP53INP2, TRIM8, TTC39A, TXNDC12, WBP1L, YIPF2, ZGLP1
Column: 41398_2021_1527_MOESM1_ESM.xlsx-TableS41-Unnamed_1
Caption: At condFDR<0.0**1**  Supplementary tables 1-62

Genes (63): ACSS2, ACTR1A, ARL3, AS3MT, ATG4D, BMAL1, BORCS7, CARM1, CDKN2C, CNNM2, CYP17A1, DCP1A, DNM2, DOCK6, ECSIT, EDEM2, ELAVL3, ELOVL3, FADS1, FADS2, FADS3, FAF1, FDX2, FEN1, FNDC3A, GGT7, GSS, ILF3, INA, ITIH4, KEAP1, KRI1, KTI12, MAP1LC3A, MUSTN1, MYH7B, MYRF, NCOA6, NEK4, NT5C2, PDE4A, PIN1, PLPPR2, PUM2, QTRT1, RFT1, S1PR5, SFMBT1, SFXN2, SLC44A2, SLC68A1, SMARCA4, STIMATE, STIMATE-MUSTN1, SUFU, TMEM258, TP53INP2, TRIM8, TTC39A, TXNDC12, WBP1L, YIPF2, ZGLP1
Column: 41398_2021_1527_MOESM1_ESM.xlsx-TableS41-Unnamed_7
Caption: At condFDR<0.0**1**  Supplementary tables 1-62

Paper: PMC8302675 (part 2 of 2)
